Gene lists read by software from the paper's tables and supplementary files (Rummagene). Names were converted to human gene symbols, whatever the organism studied; row order is not kept.

Genes (1927): AAK1 ABCA1 ABCA12 ABCA6 ABHD14A ABHD14B ABHD16A ABHD4 ABHD8 ABI3BP ABL2 ABTB2 ACADS ACD ACER3 ACOD1 ACP6 ACSF2 ACSL1 ACSL3 ACSL4 ACTC1 ACTG1 ACTN2 ACTR3B ACYP1 ADAMTS14 ADAMTS3 ADAMTS4 ADAMTS6 ADAMTS8 ADAMTS9 ADAP1 ADAR ADCK2 ADCY4 ADGRB2 ADGRF3 ADISSP ADORA1 ADRA2A AFF1 AFF4 AGAP5 AGAP6 AGBL2 AGFG2 AGPAT5 AGRN AHCTF1 AHCY AHRR AIM2 AIPL1 AJUBA AK5 AK8 AKAP1 AKAP7 AKAP9 AKR1B10 AKR7A2 ALCAM ALDH3A1 ALDH3A2 ALDH3B1 ALDH4A1 ALDH6A1 ALK ALKBH2 ALKBH4 ALKBH7 ALMS1 ALPK1 AMPH ANGEL1 ANGPTL1 ANGPTL6 ANK2 ANKFY1 ANKIB1 ANKRD12 ANKRD13B ANKRD34A ANKRD36 ANKRD36B ANKRD36C ANKZF1 ANXA11 ANXA9 AP1G2 AP1S3 APBB1 APBB3 APC2 APOBEC3F APOBEC3G APOL1 APOL2 APOL3 APOL4 APOL6 APPL2 AQP3 AQP7 AQP9 AREG ARF5 ARFGEF3 ARGLU1 ARHGAP1 ARHGAP22 ARHGAP27 ARHGAP28 ARHGEF25 ARHGEF38 ARHGEF4 ARID4B ARID5B ARL2 ARL5B ARL9 ARRB1 ARRB2 ARSI ARSJ ARVCF ASAH2 ASAH2B ASPHD2 ASTN2 ATF3 ATOH8 ATP10A ATP11C ATP13A3 ATP1A3 ATP23 ATP2B1 ATP5F1D ATP5MC2 ATP6V0E2 ATP6V1F ATP6V1G2 ATP7B ATP8B4 ATR ATXN7 ATXN7L1 AURKAIP1 AVIL AZI2 AZIN2 B3GALT4 B3GNT8 B4GALT5 B4GAT1 BAALC BAD BAIAP3 BANK1 BATF2 BATF3 BAZ1A BAZ2A BAZ2B BBLN BCAP29 BCAS4 BCAT2 BCL7C BCL9 BCOR BDKRB1 BDNF BDP1 BHLHE41 BIN1 BIRC2 BIRC3 BIRC5 BIRC6 BLTP3A BLVRB BLZF1 BMAL2 BMF BOD1L1 BOK BOLL BORCS5 BORCS6 BRCA2 BRF1 BRI3 BRIP1 BRWD3 BST2 BTAF1 BTBD19 BTBD2 BTBD6 BTC BTN2A1 BTN3A1 BTN3A3 C17orf67 C1GALT1 C1S C21orf58 C21orf91 C22orf39 C2CD3 C2orf81 C3 C3AR1 C3orf18 C3orf52 C4A C4orf33 C6orf62 C8orf82 C9orf40 CA13 CABLES1 CABP7 CACNA1A CACNA1I CALB1 CALD1 CALHM2 CALHM5 CALHM6 CALM3 CAMK1 CAMK2A CAMK4 CAMLG CAMSAP2 CAPN3 CARD10 CARD14 CARD16 CASP1 CASP10 CASP4 CASP7 CASP8AP2 CASTOR2 CATSPERE CCAR1 CCDC102A CCDC106 CCDC117 CCDC146 CCDC167 CCDC169 CCDC170 CCDC194 CCDC200 CCDC66 CCDC82 CCDC88A CCL2 CCL4L2 CCL5 CCL7 CCL8 CCNB2 CCNG1 CCNJ CCNL1 CCNL2 CCRL2 CD200 CD274 CD300E CD38 CD47 CD55 CDC20 CDC34 CDC42EP5 CDC7 CDCA5 CDCA7L CDCP1 CDH24 CDH5 CDIPT CDK4 CDK5 CDK5RAP3 CDK6 CDKL1 CDKN1C CDKN2C CDR2L CDS1 CDT1 CEACAM1 CEBPA CEMIP2 CENPB CENPE CENPF CEP170 CEP290 CEP295 CEP350 CEP57L1 CERK CES3 CFAP251 CFAP44 CFAP69 CFAP91 CFAP96 CFB CFH CFHR1 CFHR3 CFL2 CFLAR CGAS CGNL1 CH25H CHD1 CHD2 CHEK2 CHLSN CHMP5 CHRNB2 CIART CIMAP1B CIMAP3 CITED4 CKAP2L CLDN1 CLEC2D CLIC3 CLIP1 CLIP3 CLK2 CLMP CLPP CLSPN CLSTN3 CMBL CMC1 CMPK2 CMTM3 CMTM4 CMTM8 CMTR1 CMYA5 CNDP2 CNIH3 CNN2 CNP CNTN2 CNTN3 COL11A2 COL17A1 COL27A1 COL7A1 COPZ2 COQ8A CORO1B CORO2B COX7A1 COXFA4L3 CP CPAP CPEB3 CPEB4 CPED1 CPLANE2 CPTP CR1L CRAT CRISPLD2 CRYBG1 CRYBG3 CRYL1 CSDC2 CSRNP1 CSTF3 CTF1 CTNNBIP1 CTNNBL1 CTSC CTSS CTTNBP2NL CUTC CXCL10 CXCL11 CXCL2 CXCL9 CXCR4 CXorf38 CYB561A3 CYGB CYLD CYP21A2 CYP27B1 CYP2E1 CYP2J2 CYP39A1 CYP3A5 CYP7A1 CYP7B1 CYREN CYS1 CYTH1 DAB2IP DACT1 DACT3 DAGLB DBN1 DBNDD1 DBP DCBLD1 DCDC2B DCP1A DCPS DCXR DDAH2 DDB1 DDIT4 DDO DDX21 DDX39B DDX47 DDX5 DDX52 DDX54 DDX60 DDX60L DENND5A DGCR6L DGKE DGKG DGKH DHX58 DIAPH2 DICER1 DIP2B DIRAS1 DIRAS2 DLL1 DMTF1 DMXL2 DNAH1 DNAJA1 DNAJC2 DNER DNHD1 DNM1L DNPH1 DNTTIP2 DOC2A DOCK10 DOCK4 DOCK9 DOHH DOK3 DOLPP1 DOP1A DPM3 DPYS DRC2 DST DTX3L DTYMK DUSP23 DUSP4 DUSP6 DXO DYNC2I1 DYNC2I2 DYNLT1 DYNLT4 E2F7 EBLN2 EBPL ECH1 ECI1 ECSIT ECT2 EDN1 EDNRA EEF2 EEF2K EEIG1 EEPD1 EFCAB11 EFCAB13 EGFL6 EHD4 EID3 EIF1B EIF2AK2 EIF4A1 EIF4G3 EIF5B ELMO2 ELMO3 ELOB ELOVL6 EMSY ENO2 ENTPD4 ENY2 EPB41L2 EPHA7 EPHB3 EPHX1 EPN1 EPOR EPSTI1 ERAP1 ERCC2 ERCC6L2 ERICH3 ERN1 ERO1A ERVK3-1 ESCO2 ETFB ETV6 ETV7 EVA1B EXOC3L1 EXOC3L4 EXOC6 EXOSC4 EZH2 EZR FAH FAM111A FAM111B FAM124A FAM131B FAM131C FAM13C FAM149A FAM171A1 FAM171A2 FAM220A FAM234B FAM241A FAM50B FAM76A FAM89B FANCE FANCG FARS2 FAS FAT3 FAXDC2 FBXL15 FBXL8 FBXO39 FBXO6 FCER1G FCGR1A FDXR FGF2 FGF5 FGF9 FICD FILIP1L FITM2 FJX1 FKBP8 FLNC FLYWCH1 FMNL2 FMR1 FN3K FNBP4 FNDC3A FNDC4 FOS FOSL1 FOXF2 FOXM1 FOXN2 FOXQ1 FPR2 FRAT1 FRMD3 FRMD4A FSCN1 FTL FUS FUT4 FUZ FYB1 FZD2 G6PD GABARAP GABBR1 GABRE GALNT3 GAMT GANC GAREM1 GARIN1A GATB GBP1 GBP2 GBP3 GBP4 GBP5 GBP6 GCA GCAT GCC2 GCH1 GCHFR GCLM GCNT3 GCNT4 GCSAM GDF5 GDPD5 GEMIN4 GEN1 GET1 GFER GFOD1 GHDC GHR GIMAP2 GIT1 GJA4 GK5 GLMP GLRX GMPR GNB4 GNG7 GNGT1 GNL2 GNPDA1 GOLGA4 GOLGA8A GOLGA8B GOLGB1 GON4L GOT2 GPAA1 GPAT3 GPATCH11 GPBP1 GPC3 GPC4 GPD1L GPD2 GPR137B GPR146 GPR153 GPR180 GPR35 GPRASP2 GPRC5C GPX4 GRAMD1C GRIP2 GRIPAP1 GRK6 GSAP GSDMC GSDMD GSTA4 GSTM4 GSTP1 GTPBP1 GTPBP2 GTPBP4 GUCY1A1 H2AC25 H2AX H2AZ1 H2BC18 H2BC21 HACL2 HAPLN3 HAS1 HAS3 HAUS5 HBEGF HCFC1R1 HCK HCN2 HDAC11 HDAC5 HDDC3 HDX HEATR9 HECTD3 HECW1 HELB HELZ2 HERC5 HERC6 HES1 HES4 HEXIM2 HILPDA HINT2 HIRA HIVEP1 HIVEP2 HIVEP3 HK2 HLA-DOB HLA-F HLX HMGA2 HMGCS1 HMGN2 HMGN5 HMOX1 HNRNPH1 HOGA1 HOMER1 HOMER3 HORMAD1 HOXA11 HOXA7 HPS6 HRAS HRCT1 HS1BP3 HS3ST3A1 HS3ST3B1 HSD11B1 HSD11B1L HSF4 HSPB1 HSPB6 HSPB7 HSPB8 HVCN1 IBSP ICAM3 ICAM4 ID1 IDH1 IDH2 IDI1 IDO1 IDO2 IER5L IFI16 IFI27 IFI35 IFI44 IFI44L IFIH1 IFIT1 IFIT2 IFIT3 IFIT5 IFITM1 IFNAR2 IFNB1 IFNE IFT22 IKBKE IKBKG IKZF2 IL12A IL15 IL15RA IL17RD IL18R1 IL19 IL1RN IL23A IL24 IL33R IL36B IL36RN IL3RA IL4I1 IL6 IL6R IL7R IMPA2 IMPDH2 INHBA INKA1 INO80D INPP5A INSIG1 INSIG2 INSYN2B INTS15 INTS6 INTS6L IRAK2 IRF1 IRF2 IRF2BP1 IRF7 IRF9 ISG15 ISG20 ISYNA1 ITGA1 ITGB4 ITGB8 ITPKB ITSN2 JAK2 JAK3 JDP2 JOSD2 JUP KANK2 KAT14 KATNB1 KBTBD7 KCNC3 KCND1 KCNK5 KCNQ3 KCNT2 KCP KCTD14 KDELR1 KDM3A KDM6A KDR KHDRBS3 KIAA0040 KIAA1217 KIAA1755 KIF14 KIF21A KIF3C KIF5C KLF10 KLF5 KLHDC7B KLHDC8B KLHDC9 KMT2A KMT2E KPNA7 KRT75 KRTCAP2 KTN1 L2HGDH LAG3 LAGE3 LAMB3 LANCL3 LAP3 LARP7 LAT2 LDHD LDLR LDLRAD3 LDLRAP1 LDOC1 LEF1 LENG8 LETM2 LGALS8 LGALS9 LGALS9B LGI2 LHFPL5 LIF LIG4 LIMCH1 LIMK1 LMO2 LMO4 LMO7 LMOD1 LNPEP LOC102724428 LOC124900286 LOC400499 LPAR6 LPIN2 LPIN3 LPO LRCH1 LRCH2 LRFN3 LRP3 LRRC20 LRRC23 LRRC45 LRRC73 LRRN2 LRRN3 LRRTM2 LRTM3 LSM2 LTA4H LTBP4 LUC7L LUC7L3 LY6G5B LYN LYSET MAB21L1 MACC1 MACF1 MACROD1 MAF1 MAGEE1 MAGEH1 MAK16 MAMDC4 MAML2 MAMSTR MAOA MAOB MAP2K5 MAP3K5 MAPK3 MAPK8IP1 MAPKAPK3 MAPT MARCHF2 MASTL MATCAP1 MAZ MB21D2 MBP MCAT MCC MCF2L MCL1 MCM10 MCRIP1 MCTP1 MDM4 MED13 MEFV MEIS1 MEOX1 MEP1B MEPCE MESP2 METRN METTL26 METTL4 MEX3B MEX3D MFNG MFSD2A MGMT MICALL2 MICB MICOS13 MIEF2 MINDY1 MISO1 MIX23 MKI67 MKNK2 MLF1 MLH3 MLKL MLLT3 MLST8 MMAA MME MMP13 MMP15 MMP25 MMP3 MMRN2 MOB3C MON1A MORN3 MORN4 MOSPD3 MOV10 MPST MREG MRGPRE MRGPRX3 MROH9 MRPL10 MRPL11 MRPL12 MRPL34 MRPL37 MRPL41 MRPS2 MRPS26 MRPS34 MT1X MT2A MTARC1 MTF1 MTSS2 MTUS2 MTX3 MVB12B MX1 MX2 MXD4 MXRA5 MXRA8 MYCBP2 MYD88 MYG1 MYH3 MYL9 MYO10 MYO1G MYSM1 MZT2A MZT2B N4BP1 N4BP2L2 NAA15 NAA16 NAA38 NAALADL1 NABP1 NACAD NAMPT NARS2 NATD1 NAV3 NAXE NBN NBPF10 NBPF12 NBPF14 NBPF19 NBPF26 NCAPH2 NCEH1 NCOA7 NCR3LG1 NCS1 NDP NDRG4 NDUFA9 NDUFB7 NEB NECAB3 NECTIN1 NEDD1 NEFM NEURL3 NFAT5 NFE2L3 NFIB NFKB1 NFKB2 NFKBIL1 NFKBIZ NGF NGLY1 NHS NHSL3 NICOL1 NIM1K NINJ1 NINJ2 NIPBL NIPSNAP1 NKTR NKX3-1 NLE1 NLRC5 NLRP10 NLRX1 NME4 NMI NOB1 NOC3L NOCT NOD1 NOD2 NOP58 NOTCH2NLA NPB NPIPB12 NPIPB4 NPIPB5 NPPA NQO1 NR0B1 NR2F6 NR4A1 NR4A2 NR4A3 NRG4 NRP2 NSMCE1 NSRP1 NT5C3A NT5C3B NT5DC2 NT5E NTHL1 NUAK2 NUB1 NUBP2 NUCB2 NUDCD1 NUDT1 NUDT14 NUDT16L1 NUDT6 NUDT8 NUMB NXF1 NXPH3 OAS1 OAS2 OAS3 OASL OCEL1 ODC1 ODF2L OGT OMG OPTN ORAI3 OSBPL6 OSGIN1 OSMR OSR1 OTUD4 OXTR P2RX7 PABIR3 PABPC1L PACS1 PACSIN3 PALM PAM16 PARP12 PARP14 PARP8 PARP9 PATL1 PATL2 PAX5 PCBP4 PCDH17 PCDH9 PCF11 PCGF5 PCLAF PCLO PCNX1 PCYT2 PDCD1LG2 PDE1A PDE4B PDE4D PDK1 PDK2 PELI1 PELI2 PELI3 PEX6 PFKFB3 PFKFB4 PGAM2 PGAP2 PGD PGF PGPEP1 PHACTR1 PHACTR4 PHC3 PHETA1 PHF11 PHF19 PHGDH PHIP PHLDA1 PHLDA2 PHLDA3 PHLDB3 PHYHIPL PI4K2B PID1 PIERCE1 PIGA PIK3AP1 PIK3R3 PIM3 PIR PITPNB PITX2 PIWIL4 PJVK PKD1L1 PKIA PKN1 PLA1A PLA2G15 PLA2G4A PLAAT2 PLAGL2 PLAUR PLCB4 PLCD1 PLCD3 PLEKHA4 PLEKHF1 PLEKHH2 PLEKHM2 PLEKHN1 PLK2 PLOD2 PLP1 PLPP7 PLSCR1 PLXNA2 PMAIP1 PML PMM1 PMS2 PMVK PNISR PNMA6A PNMA8B PNN PNPLA6 PNPLA8 PNPT1 POC1A PODNL1 PODXL POLA2 POLD3 POLL POLR1E POLR2I POMGNT2 POP7 POPDC3 POU2F2 POU5F1 PPAN PPDPF PPFIA4 PPIG PPM1K PPM1L PPM1M PPP1R12A PPP1R14C PPP1R37 PPP1R9B PPP2R2A PPP2R5A PPP4R4 PRADC1 PRCD PRDM1 PRDX5 PRG4 PRIM1 PRKAR1B PRKCD PRLR PRP4K PRPF3 PRPF38B PRPF39 PRPH2 PRR14L PRR16 PRRC2C PRRG3 PRRG4 PRRT1 PRRT3 PRX PSMA2 PSMA4 PSMA6 PSMB10 PSMB9 PSME2 PSTPIP2 PTCHD4 PTGER2 PTGIR PTGR1 PTGS2 PTN PTP4A3 PTPN2 PTPRE PTPRQ PTX3 PUM3 PUS7 PXMP4 PXT1 PYCR1 QARS1 QDPR R3HCC1 R3HCC1L RAB11FIP4 RAB33A RAB3IL1 RAB3IP RAB40B RAB4A RAB7B RABEPK RABGAP1L RAD51D RAG1 RAP2C RAPGEF1 RAPGEF2 RAPGEF4 RARG RASAL2 RASD2 RASGEF1B RASGRP3 RASL10B RASL11A RASSF2 RASSF8 RBBP6 RBM25 RBM38 RBM39 RBM43 RBM47 RBM6 RBMS2 RBMS3 RBP5 RCSD1 REC8 RECQL4 REEP2 REEP6 REL RELT RET RFLNB RFNG RFX5 RFX8 RFXAP RGL1 RGPD8 RGS16 RGS9 RHBDF2 RHBDL3 RHEBL1 RHOBTB1 RHOBTB2 RHOD RICTOR RIF1 RIGI RIMKLB RIN1 RIN3 RINL RIPK2 RITA1 RND3 RNF114 RNF122 RNF125 RNF144A RNF144B RNF149 RNF152 RNF167 RNF19B RNF207 RNF213 RNF26 RNPEPL1 ROCK1 ROGDI ROR1 RORA RORB RPAP2 RPGR RPL13 RPL17 RPL18A RPL39L RPL8 RPP25L RPS15 RPS19BP1 RPS2 RPS21 RPS28 RPS5 RPS9 RRBP1 RSAD2 RSKR RSPO3 RSRC2 RSRP1 RTL1 RTN2 RTP4 RUBCN RUFY4 RUNX1 RXRG S1PR1 SAAL1 SAC3D1 SACK1D SALL2 SAMD1 SAMD14 SAMD15 SAMD9 SAMD9L SAMHD1 SAMM50 SAR1A SAT1 SCAND1 SCARB2 SCARF1 SCARF2 SCART1 SCD SCD5 SCLT1 SCML1 SCN1A SEC24A SEC31B SELENOI SEMA3A SEMA4D SEMA6A SEMA6C SEMA6D SEPTIN1 SEPTIN5 SEPTIN9 SERINC5 SERPINA1 SERPINA10 SERPINB8 SERPINB9 SERPINE3 SERPING1 SESN3 SETD5 SETMAR SETX SF3A2 SGSM3 SH2B2 SH2B3 SH3RF3 SHARPIN SHB SHF SHFL SHISA4 SHISAL1 SHMT1 SHOX2 SHPK SIGLEC1 SIRT2 SIX2 SLC10A3 SLC12A8 SLC15A3 SLC16A1 SLC18B1 SLC19A2 SLC1A3 SLC1A5 SLC22A17 SLC25A1 SLC25A28 SLC25A29 SLC25A37 SLC25A5 SLC25A6 SLC26A4 SLC26A6 SLC27A4 SLC29A3 SLC2A3 SLC2A4RG SLC2A5 SLC2A6 SLC30A7 SLC39A14 SLC39A8 SLC3A2 SLC40A1 SLC41A2 SLC43A1 SLC45A1 SLC46A3 SLC47A2 SLC48A1 SLC4A3 SLC4A4 SLC5A3 SLC66A2 SLC6A9 SLC7A11 SLCO3A1 SLCO4A1 SLCO5A1 SLFN11 SLFN12 SLFN12L SLFN13 SLFN5 SLIT2 SLPI SLTM SMARCA5 SMC2 SMCHD1 SMCO2 SMG1 SMIM43 SMO SMPD3 SMTNL1 SMYD3 SNAPC2 SNPH SNRNP25 SNTA1 SNX18 SNX27 SNX8 SOCS1 SON SOX4 SOX5 SP100 SP110 SP140 SP140L SPACA6 SPACA9 SPAG9 SPATA13 SPATA20 SPATC1L SPATS2L SPDYE2 SPDYE5 SPECC1 SPEF2 SPEN SPINK13 SPRED3 SPRY4 SPTBN5 SPTLC2 SPX SREK1 SRGAP1 SRGAP3 SRRM1 SRRM2 SRSF11 SRSF6 SRSF7 SRSF8 SRXN1 SSBP4 SSC4D SSH3 SSTR2 STAC STAMBPL1 STARD10 STARD13 STARD4 STARD5 STAT1 STAT2 STAT4 STC1 STEAP1 STEAP2 STK32A STK32C STMN1 STON1 STOX2 STRIP2 STX10 STX11 STX1B SUGCT SULF1 SULT1C4 SUSD6 SUV39H1 SWI5 SYCP2 SYNE1 SYNE2 SYT15 SYT15B SYTL3 SYTL4 TACC2 TACO1 TACR1 TAFA3 TALDO1 TANK TAP1 TAP2 TAPBP TASOR2 TBC1D13 TBC1D2 TBC1D8 TBC1D9 TBXA2R TCAF2 TCEA2 TCF7 TCIM TDRD7 TEC TECR TEKTIP1 TENT4A TENT5A TENT5B TEP1 TET2 TFAP4 TFEB TFPI2 TGM1 THAP4 THAP7 THBD THEM6 THEMIS2 THOC2 THOC3 TIA1 TIAM2 TIGD5 TJP1 TKFC TKT TLDC2 TLE4 TLK2 TLR2 TLR3 TLR4 TLR5 TM7SF2 TMCC2 TMEM106A TMEM106C TMEM117 TMEM119 TMEM139 TMEM150A TMEM160 TMEM161A TMEM171 TMEM178A TMEM187 TMEM192 TMEM200A TMEM238 TMEM25 TMEM250 TMEM26 TMEM268 TMEM37 TMEM38A TMEM42 TMEM62 TMEM64 TMEM70 TMEM8B TMEM9 TMF1 TMUB1 TMX1 TNF TNFAIP2 TNFAIP3 TNFSF10 TNFSF13B TNFSF14 TNFSF18 TNIP3 TOP1 TP53BP2 TP53I3 TP53INP2 TPD52L1 TPGS1 TPR TPRG1L TPRN TRA2A TRAF1 TRAF5 TRAM1L1 TRANK1 TRAPPC14 TRAPPC2L TRAPPC3L TRAPPC5 TRAPPC6A TRAPPC9 TRIM14 TRIM16 TRIM2 TRIM21 TRIM22 TRIM25 TRIM36 TRIM38 TRIM5 TRIM52 TRIM56 TRIM69 TRPA1 TRPS1 TSC22D3 TSHZ2 TSLIG3C TSLP TSPAN2 TSPYL2 TSR3 TST TTC14 TTC39B TTLL12 TTLL3 TUBA1A TUBA8 TUBB TUT7 TWF2 TXN2 TXNDC5 TXNRD1 TYMP TYRO3 U2AF1 U2AF1L4 U2SURP UBA6 UBA7 UBE2L6 UBE3D UBL4A UBL4B UBQLNL UBTD1 UCP2 UCP3 UGCG UGGT2 UGP2 UHRF1 UNC93B1 UNG UPF2 UPF3B UROD USF1 USF2 USP15 USP18 USP28 USP42 USP8 USPL1 UTRN UXS1 VASH1 VAT1 VCAM1 VCAN VEGFA VEGFC VEPH1 VLDLR VPS13A VPS13C VPS18 VPS26B VPS37D VPS51 VSIR VWF WARS1 WASHC2A WASHC4 WBP4 WDFY1 WDFY2 WDR44 WDR73 WDR86 WDTC1 WHR1 WNK3 WNT11 WNT5A WSB1 WTAP WWC3 XAF1 XKR8 XRN1 YDJC YEATS2 YIPF2 YJEFN3 YPEL3 ZBED3 ZBED6 ZBTB20 ZBTB32 ZBTB45 ZC3H12A ZC3H12C ZC3H13 ZC3HAV1 ZCCHC2 ZDHHC11 ZDHHC12 ZDHHC4 ZDHHC7 ZFAND5 ZFC3H1 ZFHX3 ZFHX4 ZFPM1 ZFPM2 ZFX ZFYVE26 ZMAT5 ZMYND15 ZMYND8 ZNF107 ZNF121 ZNF160 ZNF205 ZNF219 ZNF221 ZNF222 ZNF224 ZNF23 ZNF230 ZNF267 ZNF292 ZNF358 ZNF442 ZNF460 ZNF462 ZNF470 ZNF48 ZNF491 ZNF524 ZNF581 ZNF618 ZNF620 ZNF638 ZNF688 ZNF700 ZNF703 ZNF74 ZNF75A ZNF768 ZNF771 ZNF775 ZNF780B ZNF787 ZNF799 ZNF83 ZNF841 ZNF843 ZNF93 ZNFX1 ZNG1B ZNG1C ZNHIT2 ZNRF3 ZRSR2 ZSWIM6
Column: DataSheet2.XLS-Supplementary_table_S3-Unnamed_0
Caption: Click here for additional data file

Genes (1921): AAK1 ABCA1 ABCA12 ABCA6 ABHD14A ABHD14B ABHD16A ABHD4 ABHD8 ABI3BP ABL2 ABTB2 ACADS ACD ACER3 ACOD1 ACP6 ACSF2 ACSL1 ACSL3 ACSL4 ACTC1 ACTG1 ACTN2 ACTR3B ACYP1 ADAMTS14 ADAMTS3 ADAMTS4 ADAMTS6 ADAMTS8 ADAMTS9 ADAP1 ADAR ADCK2 ADCY4 ADGRB2 ADGRF3 ADISSP ADORA1 ADRA2A AFF1 AFF4 AGAP5 AGAP6 AGBL2 AGFG2 AGPAT5 AGRN AHCTF1 AHCY AHRR AIM2 AIPL1 AJUBA AK5 AK8 AKAP1 AKAP7 AKAP9 AKR1B10 AKR7A2 ALCAM ALDH3A1 ALDH3A2 ALDH3B1 ALDH4A1 ALDH6A1 ALK ALKBH2 ALKBH4 ALKBH7 ALMS1 ALPK1 AMPH ANGEL1 ANGPTL1 ANGPTL6 ANK2 ANKFY1 ANKIB1 ANKRD12 ANKRD13B ANKRD34A ANKRD36 ANKRD36B ANKRD36C ANKZF1 ANXA11 ANXA9 AP1G2 AP1S3 APBB1 APBB3 APC2 APOBEC3F APOBEC3G APOL1 APOL2 APOL3 APOL4 APOL6 APPL2 AQP3 AQP7 AQP9 AREG ARF5 ARFGEF3 ARGLU1 ARHGAP1 ARHGAP11B ARHGAP22 ARHGAP27 ARHGAP28 ARHGEF25 ARHGEF38 ARHGEF4 ARID4B ARID5B ARL2 ARL5B ARL9 ARRB1 ARRB2 ARSI ARSJ ARVCF ASAH2 ASAH2B ASPHD2 ASTN2 ATF3 ATOH8 ATP10A ATP11C ATP13A3 ATP1A3 ATP23 ATP2B1 ATP5F1D ATP5MC2 ATP6V0E2 ATP6V1F ATP6V1G2 ATP7B ATP8B4 ATR ATXN7 ATXN7L1 AURKAIP1 AVIL AZI2 AZIN2 B3GALT4 B3GNT8 B4GALT5 B4GAT1 BAALC BAD BAIAP3 BANK1 BATF2 BATF3 BAZ1A BAZ2A BAZ2B BBLN BCAP29 BCAS4 BCAT2 BCL7C BCL9 BCOR BDKRB1 BDNF BDP1 BHLHE41 BIN1 BIRC2 BIRC3 BIRC5 BIRC6 BLTP3A BLVRB BLZF1 BMAL2 BMF BOD1L1 BOK BOLL BORCS5 BORCS6 BRCA2 BRF1 BRI3 BRIP1 BRWD3 BST2 BTAF1 BTBD19 BTBD2 BTBD6 BTC BTN2A1 BTN3A1 BTN3A3 C17orf67 C1GALT1 C1S C21orf58 C21orf91 C22orf39 C2CD3 C2orf81 C3 C3AR1 C3orf18 C3orf52 C4A C4orf33 C6orf62 C8orf82 C9orf40 CA13 CABLES1 CABP7 CACNA1A CACNA1I CALB1 CALD1 CALHM2 CALHM5 CALHM6 CALM3 CAMK1 CAMK2A CAMK4 CAMLG CAMSAP2 CAPN3 CARD10 CARD14 CARD16 CASP1 CASP10 CASP4 CASP7 CASP8AP2 CASTOR2 CATSPERE CCAR1 CCDC102A CCDC106 CCDC117 CCDC146 CCDC167 CCDC169 CCDC170 CCDC194 CCDC200 CCDC66 CCDC82 CCDC88A CCL2 CCL4L2 CCL5 CCL7 CCL8 CCNB2 CCNG1 CCNJ CCNL1 CCNL2 CCRL2 CD200 CD274 CD300E CD38 CD47 CD55 CDC20 CDC34 CDC42EP5 CDC7 CDCA5 CDCA7L CDCP1 CDH24 CDH5 CDIPT CDK4 CDK5 CDK5RAP3 CDK6 CDKL1 CDKN1C CDKN2C CDR2L CDS1 CDT1 CEACAM1 CEBPA CEMIP2 CENPB CENPE CENPF CEP170 CEP290 CEP295 CEP350 CEP57L1 CERK CES3 CFAP251 CFAP44 CFAP69 CFAP91 CFAP96 CFB CFH CFHR1 CFHR3 CFL2 CFLAR CGAS CGNL1 CH25H CHD1 CHD2 CHEK2 CHLSN CHMP5 CHRNB2 CIART CIMAP1B CIMAP3 CITED4 CKAP2L CLDN1 CLEC2D CLIC3 CLIP1 CLIP3 CLK2 CLMP CLPP CLSPN CLSTN3 CMBL CMC1 CMPK2 CMTM3 CMTM4 CMTM8 CMTR1 CMYA5 CNDP2 CNIH3 CNN2 CNP CNTN2 CNTN3 COG8 COL11A2 COL17A1 COL27A1 COL7A1 COPZ2 COQ8A CORO1B CORO2B COX7A1 COXFA4L3 CP CPAP CPEB3 CPEB4 CPED1 CPLANE2 CPTP CR1L CRAT CRISPLD2 CRYBG1 CRYBG3 CRYL1 CSDC2 CSRNP1 CSTF3 CTF1 CTNNBIP1 CTNNBL1 CTSC CTSS CTTNBP2NL CUTC CXCL10 CXCL11 CXCL2 CXCL9 CXCR4 CXorf38 CYB561A3 CYGB CYLD CYP21A2 CYP27B1 CYP2E1 CYP2J2 CYP39A1 CYP3A5 CYP7A1 CYP7B1 CYREN CYS1 CYTH1 DAB2IP DACT1 DACT3 DAGLB DBN1 DBNDD1 DBP DCBLD1 DCDC2B DCP1A DCPS DCXR DDAH2 DDB1 DDIT4 DDO DDX21 DDX39B DDX47 DDX5 DDX52 DDX54 DDX60 DDX60L DENND5A DGCR6L DGKE DGKG DGKH DHX58 DIAPH2 DICER1 DIP2B DIRAS1 DIRAS2 DLL1 DMTF1 DMXL2 DNAH1 DNAJA1 DNAJC2 DNER DNHD1 DNM1L DNPH1 DNTTIP2 DOC2A DOCK10 DOCK4 DOCK9 DOHH DOK3 DOLPP1 DOP1A DPM3 DPYS DRC2 DST DTX3L DTYMK DUSP23 DUSP4 DUSP6 DXO DYNC2I1 DYNC2I2 DYNLT1 DYNLT4 E2F7 EBLN2 EBPL ECH1 ECI1 ECSIT ECT2 EDN1 EDNRA EEF2 EEF2K EEIG1 EEPD1 EFCAB11 EFCAB13 EGFL6 EHD4 EID3 EIF1B EIF2AK2 EIF4A1 EIF4G3 EIF5B ELMO2 ELMO3 ELOB ELOVL6 EMSY ENO2 ENTPD4 ENY2 EPB41L2 EPHA7 EPHB3 EPHX1 EPN1 EPOR EPSTI1 ERAP1 ERCC2 ERCC6L2 ERICH3 ERN1 ERO1A ERVK3-1 ESCO2 ETFB ETV6 ETV7 EVA1B EXOC3L1 EXOC3L4 EXOC6 EXOSC4 EZH2 EZR FAH FAM111A FAM111B FAM124A FAM131B FAM131C FAM13C FAM149A FAM171A1 FAM171A2 FAM220A FAM234B FAM241A FAM50B FAM76A FAM89B FANCE FANCG FARS2 FAS FAT3 FAXDC2 FBXL15 FBXL8 FBXO39 FBXO6 FCER1G FCGR1A FDXR FGF2 FGF5 FGF9 FICD FILIP1L FITM2 FJX1 FKBP8 FLNC FLYWCH1 FMNL2 FMR1 FN3K FNBP4 FNDC3A FNDC4 FOS FOSL1 FOXF2 FOXM1 FOXN2 FOXQ1 FPR2 FRAT1 FRMD3 FRMD4A FSCN1 FTL FUS FUT4 FUZ FYB1 FZD2 G6PD GABARAP GABBR1 GABRE GALNT3 GAMT GANC GAREM1 GARIN1A GATB GBP1 GBP2 GBP3 GBP4 GBP5 GBP6 GCA GCAT GCC2 GCH1 GCHFR GCLM GCNT3 GCNT4 GCSAM GDF5 GDPD5 GEMIN4 GEN1 GET1 GFER GFOD1 GHDC GHR GIMAP2 GIT1 GJA4 GK5 GLMP GLRX GMPR GNB4 GNG7 GNGT1 GNL2 GNPDA1 GOLGA4 GOLGA8A GOLGA8B GOLGB1 GON4L GOT2 GPAA1 GPAT3 GPATCH11 GPBP1 GPC3 GPC4 GPD1L GPD2 GPR137B GPR146 GPR153 GPR180 GPR35 GPRASP2 GPRC5C GPX4 GRAMD1C GRIP2 GRIPAP1 GRK6 GSAP GSDMC GSDMD GSTA4 GSTM4 GSTP1 GTPBP1 GTPBP2 GTPBP4 GUCY1A1 H2AC25 H2AX H2AZ1 H2BC18 H2BC21 HACL2 HAPLN3 HAS1 HAS3 HAUS5 HBEGF HCFC1R1 HCK HCN2 HDAC11 HDAC5 HDDC3 HDX HEATR9 HECTD3 HECW1 HELB HELZ2 HERC5 HERC6 HES1 HES4 HEXIM2 HILPDA HINT2 HIRA HIVEP1 HIVEP2 HIVEP3 HK2 HLA-DOB HLA-F HLX HMGA2 HMGCS1 HMGN2 HMGN5 HMOX1 HNRNPH1 HOGA1 HOMER1 HOMER3 HORMAD1 HOXA11 HOXA7 HPS6 HRAS HRCT1 HS1BP3 HS3ST3A1 HS3ST3B1 HSD11B1 HSD11B1L HSF4 HSPB1 HSPB6 HSPB7 HSPB8 HVCN1 IBSP ICAM3 ICAM4 ID1 IDH1 IDH2 IDI1 IDO1 IDO2 IER5L IFI16 IFI27 IFI35 IFI44 IFI44L IFIH1 IFIT1 IFIT2 IFIT3 IFIT5 IFITM1 IFNAR2 IFNB1 IFNE IFT22 IKBKE IKBKG IKZF2 IL12A IL15 IL15RA IL17RD IL18R1 IL19 IL1RN IL23A IL24 IL33R IL36B IL36RN IL3RA IL4I1 IL6 IL6R IL7R IMPA2 IMPDH2 INHBA INKA1 INO80D INPP5A INSIG1 INSIG2 INSYN2B INTS15 INTS6 INTS6L IRAK2 IRF1 IRF2 IRF2BP1 IRF7 IRF9 ISG15 ISG20 ISYNA1 ITGA1 ITGB4 ITGB8 ITPKB ITSN2 JAK2 JAK3 JDP2 JOSD2 JUP KANK2 KAT14 KATNB1 KBTBD7 KCNC3 KCND1 KCNK5 KCNQ3 KCNT2 KCP KCTD14 KDELR1 KDM3A KDM6A KDR KHDRBS3 KIAA0040 KIAA1217 KIAA1755 KIF14 KIF21A KIF3C KIF5C KLF10 KLF5 KLHDC7B KLHDC8B KLHDC9 KMT2A KMT2E KPNA7 KRT75 KRTCAP2 KTN1 L2HGDH LAG3 LAGE3 LAMB3 LANCL3 LAP3 LARP7 LAT2 LDHD LDLR LDLRAD3 LDLRAP1 LDOC1 LEF1 LENG8 LETM2 LGALS8 LGALS9 LGALS9B LGI2 LHFPL5 LIF LIG4 LIMCH1 LIMK1 LMO2 LMO4 LMO7 LMOD1 LNPEP LPAR6 LPIN2 LPIN3 LPO LRCH1 LRCH2 LRFN3 LRP3 LRRC20 LRRC23 LRRC45 LRRC73 LRRN2 LRRN3 LRRTM2 LRTM3 LSM2 LTA4H LTBP4 LUC7L LUC7L3 LY6G5B LYN LYSET MAB21L1 MACC1 MACF1 MACROD1 MAF1 MAGEE1 MAGEH1 MAK16 MAMDC4 MAML2 MAMSTR MAOA MAOB MAP2K5 MAP3K5 MAPK3 MAPK8IP1 MAPKAPK3 MAPT MASTL MATCAP1 MAZ MB21D2 MBP MCAT MCC MCF2L MCL1 MCM10 MCRIP1 MCTP1 MDM4 MED13 MEFV MEIS1 MEOX1 MEP1B MEPCE MESP2 METRN METTL26 METTL4 MEX3B MEX3D MFNG MFSD2A MGMT MICALL2 MICB MICOS13 MIEF2 MINDY1 MISO1 MIX23 MKI67 MKNK2 MLF1 MLH3 MLKL MLLT3 MLST8 MMAA MME MMP13 MMP15 MMP25 MMP3 MMRN2 MOB3C MON1A MORN3 MORN4 MOSPD3 MOV10 MPST MREG MRGPRE MRGPRX3 MROH9 MRPL10 MRPL11 MRPL12 MRPL34 MRPL37 MRPL41 MRPS2 MRPS26 MRPS34 MT1X MT2A MTF1 MTSS2 MTUS2 MTX3 MVB12B MX1 MX2 MXD4 MXRA5 MXRA8 MYCBP2 MYD88 MYG1 MYH3 MYL9 MYO10 MYO1G MYSM1 MZT2A MZT2B N4BP1 N4BP2L2 NAA15 NAA16 NAA38 NAALADL1 NABP1 NACAD NAMPT NARS2 NATD1 NAV3 NAXE NBN NBPF10 NBPF12 NBPF14 NBPF19 NBPF26 NCAPH2 NCEH1 NCOA7 NCR3LG1 NCS1 NDP NDRG4 NDUFA9 NDUFB7 NEB NECAB3 NECTIN1 NEDD1 NEFM NEURL3 NFAT5 NFE2L3 NFIB NFKB1 NFKB2 NFKBIL1 NFKBIZ NGF NGLY1 NHS NHSL3 NICOL1 NIM1K NINJ1 NINJ2 NIPBL NIPSNAP1 NKTR NKX3-1 NLE1 NLRC5 NLRP10 NLRX1 NME4 NMI NOB1 NOC3L NOCT NOD1 NOD2 NOP58 NPB NPIPB12 NPIPB3 NPIPB4 NPIPB5 NPPA NQO1 NR0B1 NR2F6 NR4A1 NR4A2 NR4A3 NRG4 NRP2 NSMCE1 NSRP1 NT5C3A NT5C3B NT5DC2 NT5E NTHL1 NUAK2 NUB1 NUBP2 NUCB2 NUDCD1 NUDT1 NUDT14 NUDT16L1 NUDT6 NUDT8 NUMB NXF1 NXPH3 OAS1 OAS2 OAS3 OASL OCEL1 ODC1 ODF2L OGT OMG OPTN ORAI1 ORAI3 OSBPL6 OSGIN1 OSMR OSR1 OTUD4 OXTR P2RX7 PABIR3 PABPC1L PACS1 PACSIN3 PALM PAM16 PARP12 PARP14 PARP8 PARP9 PATL1 PATL2 PAX5 PCBP4 PCDH17 PCDH9 PCF11 PCGF5 PCLAF PCLO PCNX1 PCYT2 PDCD1LG2 PDE1A PDE4B PDE4D PDK1 PDK2 PELI1 PELI2 PELI3 PEX6 PFKFB3 PFKFB4 PGAM2 PGAP2 PGD PGF PGPEP1 PHACTR1 PHACTR4 PHC3 PHETA1 PHF11 PHF19 PHGDH PHIP PHLDA1 PHLDA2 PHLDA3 PHLDB3 PHYHIPL PI4K2B PID1 PIERCE1 PIGA PIK3AP1 PIK3R3 PIM3 PIR PITPNB PITX2 PIWIL4 PJVK PKD1L1 PKIA PKN1 PLA1A PLA2G15 PLA2G4A PLAAT2 PLAGL2 PLAUR PLCB4 PLCD1 PLCD3 PLEKHA4 PLEKHF1 PLEKHH2 PLEKHM2 PLEKHN1 PLK2 PLOD2 PLP1 PLPP7 PLSCR1 PLXNA2 PMAIP1 PML PMM1 PMS2 PMVK PNISR PNMA6A PNMA8B PNN PNPLA6 PNPLA8 PNPT1 POC1A PODNL1 PODXL POLA2 POLD3 POLL POLR1E POLR2I POMGNT2 POP7 POPDC3 POU2F2 POU5F1 PPAN PPDPF PPFIA4 PPIG PPM1K PPM1L PPM1M PPP1R12A PPP1R14C PPP1R37 PPP1R9B PPP2R2A PPP2R5A PPP4R4 PRADC1 PRCD PRDM1 PRDX5 PRG4 PRIM1 PRKAR1B PRKCD PRLR PRP4K PRPF3 PRPF38B PRPF39 PRPH2 PRR14L PRR16 PRRC2C PRRG3 PRRG4 PRRT1 PRRT3 PRX PSMA2 PSMA4 PSMA6 PSMB10 PSMB9 PSME2 PSTPIP2 PTCHD4 PTGER2 PTGIR PTGR1 PTGS2 PTN PTP4A3 PTPN2 PTPRE PTPRQ PTX3 PUM3 PUS7 PXMP4 PXT1 PYCR1 QDPR R3HCC1 R3HCC1L RAB11FIP4 RAB33A RAB3IL1 RAB3IP RAB40B RAB4A RAB7B RABEPK RABGAP1L RAD51D RAG1 RAP2C RAPGEF1 RAPGEF2 RAPGEF4 RARG RASAL2 RASD2 RASGEF1B RASGRP3 RASL10B RASL11A RASSF2 RASSF8 RBBP6 RBM25 RBM38 RBM39 RBM43 RBM47 RBM6 RBMS2 RBMS3 RBP5 RCSD1 REC8 RECQL4 REEP2 REEP6 REL RELT RET RFLNB RFNG RFX5 RFX8 RFXAP RGL1 RGPD8 RGS16 RGS9 RHBDF2 RHBDL3 RHEBL1 RHOBTB1 RHOBTB2 RHOD RICTOR RIF1 RIGI RIMKLB RIN1 RIN3 RINL RIPK2 RITA1 RND3 RNF114 RNF122 RNF125 RNF144A RNF144B RNF149 RNF152 RNF167 RNF19B RNF207 RNF213 RNF26 RNPEPL1 ROCK1 ROGDI ROR1 RORA RORB RPAP2 RPGR RPL13 RPL17 RPL18A RPL39L RPL8 RPP25L RPS15 RPS19BP1 RPS2 RPS21 RPS28 RPS5 RPS9 RRBP1 RSAD2 RSKR RSPO3 RSRC2 RSRP1 RTL1 RTN2 RTP4 RUBCN RUFY4 RUNX1 RXRG S1PR1 SAAL1 SAC3D1 SACK1D SALL2 SAMD1 SAMD14 SAMD15 SAMD9 SAMD9L SAMHD1 SAMM50 SAR1A SAT1 SCAND1 SCARB2 SCARF1 SCARF2 SCART1 SCD SCD5 SCLT1 SCML1 SCN1A SCO2 SEC24A SEC31B SELENOI SEMA3A SEMA4D SEMA6A SEMA6C SEMA6D SERINC5 SERPINA1 SERPINA10 SERPINB8 SERPINB9 SERPINE3 SERPING1 SESN3 SETD5 SETMAR SETX SF3A2 SGSM3 SH2B2 SH2B3 SH3RF3 SHARPIN SHB SHF SHFL SHISA4 SHISAL1 SHMT1 SHOX2 SHPK SIGLEC1 SIRT2 SIX2 SLC10A3 SLC12A8 SLC15A3 SLC16A1 SLC18B1 SLC19A2 SLC1A3 SLC1A5 SLC22A17 SLC25A1 SLC25A28 SLC25A29 SLC25A37 SLC25A5 SLC25A6 SLC26A4 SLC26A6 SLC27A4 SLC29A3 SLC2A3 SLC2A4RG SLC2A5 SLC2A6 SLC30A7 SLC39A14 SLC39A8 SLC3A2 SLC40A1 SLC41A2 SLC43A1 SLC45A1 SLC46A3 SLC47A2 SLC48A1 SLC4A3 SLC4A4 SLC5A3 SLC66A2 SLC6A9 SLC7A11 SLCO3A1 SLCO4A1 SLCO5A1 SLFN11 SLFN12 SLFN12L SLFN13 SLFN5 SLIT2 SLPI SLTM SMARCA5 SMC2 SMCHD1 SMCO2 SMG1 SMIM43 SMO SMPD3 SMTNL1 SMYD3 SNAPC2 SNPH SNRNP25 SNTA1 SNX18 SNX27 SNX8 SOCS1 SON SOX4 SOX5 SP100 SP110 SP140 SP140L SPACA6 SPACA9 SPAG9 SPATA13 SPATA20 SPATC1L SPATS2L SPDYE2 SPDYE5 SPECC1 SPEF2 SPEN SPINK13 SPRED3 SPRY4 SPTBN5 SPTLC2 SPX SREK1 SRGAP1 SRGAP3 SRRM1 SRRM2 SRSF11 SRSF6 SRSF7 SRSF8 SRXN1 SSBP4 SSC4D SSH3 SSTR2 STAC STAMBPL1 STARD10 STARD13 STARD4 STARD5 STAT1 STAT2 STAT4 STC1 STEAP1 STEAP2 STK32A STK32C STMN1 STON1 STOX2 STRIP2 STX10 STX11 STX1B SUGCT SULF1 SULT1C4 SUSD6 SUV39H1 SWI5 SYCP2 SYNE1 SYNE2 SYT15 SYTL3 SYTL4 TACC2 TACO1 TACR1 TAFA3 TALDO1 TANK TAP1 TAP2 TAPBP TASOR2 TBC1D13 TBC1D2 TBC1D8 TBC1D9 TBXA2R TCAF2 TCEA2 TCF7 TCIM TDRD7 TEC TECR TEKTIP1 TENT4A TENT5A TENT5B TEP1 TET2 TFAP4 TFEB TFPI2 TGM1 THAP4 THAP7 THBD THEM6 THEMIS2 THOC2 THOC3 TIA1 TIAM2 TIGD5 TJP1 TKFC TKT TLDC2 TLE4 TLK2 TLR2 TLR3 TLR4 TLR5 TM7SF2 TMCC2 TMEM106A TMEM106C TMEM117 TMEM119 TMEM139 TMEM150A TMEM160 TMEM161A TMEM171 TMEM178A TMEM187 TMEM192 TMEM200A TMEM238 TMEM25 TMEM250 TMEM26 TMEM268 TMEM37 TMEM38A TMEM42 TMEM62 TMEM64 TMEM70 TMEM8B TMEM9 TMF1 TMUB1 TMX1 TNF TNFAIP2 TNFAIP3 TNFSF10 TNFSF13B TNFSF14 TNFSF18 TNIP3 TOP1 TP53BP2 TP53I3 TP53INP2 TPD52L1 TPGS1 TPR TPRG1L TPRN TRA2A TRAF1 TRAF5 TRAM1L1 TRANK1 TRAPPC14 TRAPPC2L TRAPPC3L TRAPPC5 TRAPPC6A TRAPPC9 TRIM14 TRIM16 TRIM2 TRIM21 TRIM22 TRIM25 TRIM36 TRIM38 TRIM5 TRIM52 TRIM56 TRIM69 TRPA1 TRPS1 TSC22D3 TSHZ2 TSLIG3C TSLP TSPAN2 TSPYL2 TSR3 TST TTC14 TTC39B TTLL12 TTLL3 TUBA1A TUBA8 TUBB TUT7 TWF2 TXN2 TXNDC5 TXNRD1 TYMP TYRO3 U2AF1 U2AF1L4 U2SURP UBA6 UBA7 UBE2L6 UBE3D UBL4A UBL4B UBQLNL UBTD1 UCP2 UCP3 UGCG UGGT2 UGP2 UHRF1 UNC93B1 UNG UPF2 UPF3B UROD USF1 USF2 USP15 USP18 USP28 USP42 USP8 USPL1 UTRN UXS1 VASH1 VAT1 VCAM1 VCAN VEGFA VEGFC VEPH1 VLDLR VPS13A VPS13C VPS18 VPS26B VPS37D VPS51 VSIR VWF WARS1 WASHC2A WASHC4 WBP4 WDFY1 WDFY2 WDR44 WDR73 WDR86 WDTC1 WHR1 WNK3 WNT11 WNT5A WSB1 WTAP WWC3 XAF1 XKR8 XRN1 YDJC YEATS2 YIPF2 YJEFN3 YPEL3 ZBED3 ZBED6 ZBTB20 ZBTB32 ZBTB45 ZC3H12A ZC3H12C ZC3H13 ZC3HAV1 ZCCHC2 ZDHHC11 ZDHHC12 ZDHHC4 ZDHHC7 ZFAND5 ZFC3H1 ZFHX3 ZFHX4 ZFPM1 ZFPM2 ZFX ZFYVE26 ZMAT5 ZMYND15 ZMYND8 ZNF107 ZNF117 ZNF121 ZNF160 ZNF205 ZNF219 ZNF221 ZNF222 ZNF224 ZNF23 ZNF230 ZNF267 ZNF292 ZNF358 ZNF442 ZNF460 ZNF462 ZNF470 ZNF48 ZNF491 ZNF524 ZNF581 ZNF618 ZNF620 ZNF638 ZNF688 ZNF700 ZNF703 ZNF74 ZNF75A ZNF768 ZNF771 ZNF775 ZNF780B ZNF787 ZNF799 ZNF83 ZNF841 ZNF843 ZNF93 ZNFX1 ZNG1B ZNHIT2 ZNRF3 ZRSR2 ZSWIM6
Column: DataSheet2.XLS-Supplementary_table_S3-Supplementary_table_S3
Caption: Click here for additional data file

Paper: PMC9471193
